Source: Rummagene, which extracts columns of genes from supplementary tables. Genes are given as human symbols even where the study used another organism, and not in the table's order.

Genes (539): ABCA1 ABCC3 ABCD2 ABR ABTB2 ACACA ACAN ACKR3 ACSL1 ACTA1 ADAMTS4 ADAMTS5 ADAMTS7 ADGRG6 ADM ADORA1 ADORA2A ADORA2B ADRB1 ADRB2 AGTR1 ALAD ALDH3A1 ANGPT1 ANGPT2 ANGPTL4 APBA3 AQP3 ASGR1 ASS1 ATF3 ATP1A1 AVP B2M B4GALT1 BCL10 BCL2A1 BCL2L1 BCL3 BHLHE40 BID BIRC2 BIRC3 BMP2 BST2 BTG2 BTN3A3 BTRC C3 CABP1 CASP1 CASP4 CAT CCDC80 CCL1 CCL11 CCL13 CCL19 CCL2 CCL20 CCL27 CCL3 CCL4 CCL5 CCL7 CCN1 CCN2 CCN4 CCR2 CCR3 CCR5 CD14 CD163 CD247 CD28 CD40 CD44 CD47 CD69 CD80 CD82 CD83 CD86 CDH13 CEBPB CEBPD CFB CFLAR CH25H CHI3L1 CHRNG CHST2 CIITA CITED2 CKM CLCF1 CLDN11 CLEC4E CLEC5A CLIC4 CNN1 COL15A1 COL4A3 COLQ CP CREM CRH CSF1 CSF1R CSF2 CSF2RB CST7 CTLA4 CTSB CTSC CTSS CX3CL1 CX3CR1 CXCL1 CXCL10 CXCL11 CXCL13 CXCL16 CXCL2 CXCL3 CXCL5 CXCL6 CXCL8 CXCL9 CXCR2 CYBA CYLD CYP1B1 CYP7B1 CYTIP DKK1 DLX1 DUSP1 DUSP10 DUSP2 DUSP5 EBI3 EDN1 EDNRB EFNA1 EGR1 EGR2 EHD1 ELAVL1 ELK1 ENPP2 ENPP3 ENTPD5 EPHB2 ERBB2 ERCC1 EREG ETS1 EXT1 F2RL1 F2RL3 F3 FABP4 FADD FAS FBL FCAR FCGR2B FGFR1 FN1 FOS FOSL1 FOXF2 FOXP3 FPR1 FRZB FST FUT4 G0S2 GADD45A GADD45B GADD45G GBP1 GCH1 GEM GFAP GFPT2 GHRL GM2A GNAI1 GNB4 GPD1 GPR176 GPR84 GRN GSK3B GSPT1 HBEGF HEXA HEXB HEY1 HGF HIVEP1 HLA-B HLA-DRA HLA-E HMGCR HMOX1 HP HPGD HPGDS HSD11B1 HSPG2 ICAM1 ICOSLG ID1 IER3 IFIH1 IFIT1B IFIT3 IFIT5 IFNAR2 IFNG IFNGR1 IFNGR2 IGF1 IGFBP3 IGFBP5 IKBKE IL10RA IL12B IL15 IL15RA IL16 IL17A IL17C IL17D IL18BP IL18R1 IL1A IL1B IL1R1 IL1RN IL21R IL23A IL2RA IL32 IL33R IL36B IL4 IL4I1 IL6 IL7 IL7R INHBA INSR IRAK2 IRAK3 IRF1 IRF5 IRF7 IRF8 ISG15 ITGA2 ITGA4 ITGA5 ITGB2 ITGB6 ITPR1 ITPR2 JAG1 JUN JUNB KCNJ2 KIT KLF10 KLF4 KLK3 KRT6B KYNU LAD1 LAMA3 LAMB3 LAMC2 LBP LCN2 LDLR LIF LMTK1 LOX LRG1 LRRC8C LTB LTB4R LY96 LYN MAFF MAP2K3 MAP2K6 MAP3K8 MAPK14 MBP MFHAS1 MFSD2A MIA MMP1 MMP10 MMP12 MMP13 MMP16 MMP3 MMP9 MNT MSX2 MT1E MT1H MVP MX1 MYOD1 NAGLU NAIP NCAM1 NCF1 NEDD9 NEFH NET1 NFKB1 NFKB2 NFKBIA NFKBIB NFKBIE NFKBIZ NGFR NKX2-1 NKX2-2 NLRP3 NOCT NOS2 NPHS1 NR1H3 NR1H4 NR4A1 NR4A2 NR4A3 NR5A2 NR6A1 NRIP1 NRP1 NSD2 NTN1 OAS1 OAS2 OAS3 OGN OLR1 OPTN ORM1 OSM P2RX5 PAK2 PAX6 PCBP2 PCDH7 PCK2 PCYT1A PDCD1 PDE4B PDGFRA PDZD2 PER2 PHLDA1 PI3 PIGR PIM2 PIM3 PLA2G2A PLA2G5 PLAGL2 PLAT PLAU PLAUR PLD3 PLK2 PLK3 PLSCR1 PLXNB2 PMAIP1 PML PNPLA1 POU2F1 PPARD PPARGC1A PPP1R15A PPP1R3C PPP2R1B PRDM1 PRKCA PRSS23 PRTN3 PSEN1 PSMB10 PSMB8 PSMB9 PTGES PTGS1 PTGS2 PTPN11 PTX3 RAB32 RAPGEF5 RARA RASSF7 RBP1 REL RELB RFTN1 RFX5 RGS1 RGS14 RGS16 RGS2 RGS20 RGS7 RIGI RIPK2 RND1 ROBO1 RPS6KB1 RPSA RRAD RTP3 S1PR3 SAMD4A SAT1 SDC2 SDC4 SELE SELENOP SERPINB2 SERPINB9 SERPINE1 SGK1 SHBG SHH SLC11A2 SLC12A6 SLC14A1 SLC14A2 SLC16A5 SLC1A3 SLC27A1 SLC2A2 SLC35B2 SLC7A8 SLC8A1 SMAD3 SMAD7 SNAI1 SND1 SNN SOAT1 SOCS2 SOD1 SOD2 SOD3 SOX4 SPHK1 SPSB1 SQSTM1 ST3GAL3 ST6GAL1 STAT1 STAT5A STEAP4 SYNGR3 TAP1 TAPBP TFAP2A TFAP2C TFPI2 TGFB2 TGFBR2 TGM2 THBD THBS1 THBS2 THRSP THY1 TICAM1 TIFA TIMP1 TIMP2 TIMP3 TIMP4 TLR2 TLR4 TLR7 TM4SF1 TMEM176B TNC TNF TNFAIP2 TNFAIP3 TNFAIP6 TNFAIP8 TNFRSF11B TNFRSF1A TNFRSF4 TNFRSF9 TNFSF10 TNFSF11 TNFSF13B TNFSF14 TNIP1 TNN TP53 TPT1 TRAF1 TRAF3 TREM2 TRIM63 TRPC6 TSC22D3 TSLP TXNIP TYR UBD UBR2 UCP2 UGCG USP2 VCAM1 VDR VEGFA VIP VIPR2 WNT1 ZC3H12A ZFP36
Column: supp_btt703_TNF_10_datasets_table.xlsx-TNF_target_summary_alphabetic-In_TNF_prediction; supp_btt703_TNF_10_datasets_table.xlsx-TNF_target_summary_clustered-In_TNF_prediction
Caption: Supplementary Data

Genes (94): BCL2A1 BCL3 BIRC3 BMP2 BTG2 CCL20 CCL3 CCL3L3 CCL4 CD40 CD83 CLCF1 CLIC4 CXCL1 CXCL2 CXCL3 CXCL8 DUSP2 DUSP5 EHD1 ELK1 EREG F3 FADD FOSL1 FUT4 G0S2 GADD45B GADD45G GCH1 GPR84 HEY1 ICAM1 IFIH1 IFNAR2 IL10RA IL17C IL1A IL1B IL1RN IL23A IRAK2 IRF5 JUNB KCNJ2 KLF10 LAMB3 LDLR LTB4R MAFF MAP2K3 MAP3K8 MFSD2A NFKB1 NFKBIA NFKBIB NFKBIE NFKBIZ NLRP3 NR4A1 OLR1 PI3 PIM2 PIM3 PLAGL2 PLAU PLK2 PLK3 PNPLA1 PPP1R15A PRDM1 PSEN1 PTGES PTGS2 REL RFX5 RGS2 SERPINB9 SLC11A2 SLC35B2 SNN SOD2 SPHK1 THBD TICAM1 TIFA TNFAIP2 TNFAIP3 TNFAIP6 TNFSF14 TRAF1 TXNIP ZC3H12A ZFP36
Column: supp_btt703_TNF_10_datasets_table.xlsx-TNF_target_summary_alphabetic-Gene_symbol_--_human_Hugo_HGNC_Entrez_Gene_A8; supp_btt703_TNF_10_datasets_table.xlsx-TNF_target_summary_clustered-Gene_symbol_--_human_Hugo_HGNC_Entrez_Gene_A8
Caption: Supplementary Data

Paper: PMC3928520
